Paper: PMC8087784
Source: Rummagene, which extracts columns of genes from supplementary tables. Genes are given as human symbols even where the study used another organism, and not in the table's order.

Column: 41438_2021_535_MOESM9_ESM.docx-0-Samples; 41438_2021_535_MOESM2_ESM.docx-0-Samples
Caption: bisulfite sequencing and the conversion rates of each sample are shown in Supplementary Table **S8**  Table S8
Genes (6): ADCY2, ADCY3, CBX8, DGAT2L6, ADCY1, OSTC

Column: 41438_2021_535_MOESM10_ESM.docx-0-Sample
Caption: proportion of CG, CHG, and CHH on the methylcytosine sites was counted (Supplementary Table **S9**)  Table S9
Genes (6): ADCY3, CBX8, ADCY2, ADCY1, DCX, OSTC
